Paper: PMC6688278
Gene lists read by software from the paper's tables and supplementary files (Rummagene). Names were converted to human gene symbols, whatever the organism studied; row order is not kept.

Column: 12974_2019_Article_1553.nxml--Gene
Caption: First-strand cDNA was synthesized from **1**  Primer sequences used for real-time quantitative reverse transcription PCR (qRT-PCR)C3CCL2CXCL10CXCL11IL-1R1IL-8MMP9TNFSR1
Genes (5): C3 CCL2 CXCL10 CXCL11 MMP9
